Paper: PMC3840204
Gene lists read by software from the paper's tables and supplementary files (Rummagene). Names were converted to human gene symbols, whatever the organism studied; row order is not kept.

Column: zh1E1134.nxml--Gene
Caption: steroidogenic genes and steroid transporters was carried out using the gene-specific primers shown in **Table 1**  Qualitative mRNA analysis primersSULT2A1STSHSD11B1OATP-AOATP-BOATP-COATP-DOATP-EOATP-FOATP-8OAT-4AKR1C3HSD17B4HSD3B1HSD3B2
Genes (13): SLCO1C1, SLCO3A1, HSD3B2, SLCO4A1, SLCO1A2, SULT2A1, SLCO1B3, HSD11B1, SLCO2B1, STS, HSD3B1, HSD17B4, AKR1C3
